Paper: PMC6365788
Gene lists read by software from the paper's tables and supplementary files (Rummagene). Names were converted to human gene symbols, whatever the organism studied; row order is not kept.

Column: asj-2018-0110.nxml--Level; asj-2018-0110.nxml--Vertebrae
Caption: Measurements for individual levels for both sexes were done as depicted in **Table 2**  The mean morphometric (i.e., translaminar length, thickness, and sagittal-height) measurements at each vertebral level for men and womenMC3C4C5C6C7
Genes (5): C6, C5, C3, C4A, C7
